Source: Rummagene, which extracts columns of genes from supplementary tables. Genes are given as human symbols even where the study used another organism, and not in the table's order.

Genes (5): SPP1, BGLAP, MSX2, GAPDH, DLX5
Column: fcell-08-600639.nxml--mRNA
Caption: (Life Technologies, United States). The mouse primers used in this study are presented in **Table 1**  RT-PCR primer SequencesOCNOPNOSXRunx2MSX2DLX5GAPDH

Paper: PMC7732523
